Paper: PMC11589285
Source: Rummagene, which extracts columns of genes from supplementary tables. Genes are given as human symbols even where the study used another organism, and not in the table's order.

Column: mmc1.pdf-0-AIF1; mmc4.pdf-7-AIF1
Genes (9): CD4, CTBP2, GFAP, OPN1SW, PAX6, RCVRN, RHO, SCGN, VSX2
